Gene lists read by software from the paper's tables and supplementary files (Rummagene). Names were converted to human gene symbols, whatever the organism studied; row order is not kept.

Genes (147): IMPDH1, PLXNB3, WNT2B, UPB1, NR2F2, SLC1A2, EIF3H, SMOC1, UBE2S, PDE7A, ADGRG3, KIF2A, CNPY2, SEC22C, ODF4, VARS1, FBXO3, ARL6IP1, KCNJ4, ABCB9, ANK3, ABCB10, BCL2, SERPINA9, TGFBR1, SREBF2, BCAT2, RPEL1, BRD4, TMEM38B, CLK3, PACSIN1, CBX8, ITGA9, TTL, ZDHHC3, CDKN1C, DRD2, ACY3, SNAPC3, NFASC, H3C4, IL17RC, TCHHL1, FBXO42, SRPK1, EML5, RFX4, CNR1, OSBPL3, TMEM98, GPR153, EBF2, CHST12, ARHGEF6, CD40, SLC25A30, ACOT6, TES, AVPI1, ATL2, ONECUT2, PALMD, TNNI3, ABCA9, PTPRCAP, RAB35, CHAD, RARS2, RNF121, P4HA1, TRAPPC3, TRPM2, PI4K2B, PAQR6, NDC80, DDX4, RPN1, PITPNB, SLC35D1, PSMA1, SEC24B, MRPL55, VMP1, STX4, LZIC, PHEX, TICAM2, GIGYF2, PKP2, EDN3, FGFR2, KDM4B, SPPL3, EZR, CDC14B, CLSPN, SPSB3, QDPR, LMNA, CASP7, NAGK, MLLT1, XPA, HORMAD2, SGK3, HRH2, DENND2B, ITPR1, STARD7, RO60, TRMT2A, NKX2-2, RAB2A, SLCO2B1, AP1G1, POLR3H, GHR, OPN1SW, SLC39A14, PTCRA, RHOT2, BAIAP2, PPP1R1B, DBNDD2, RP9, LRSAM1, PLXNA2, GNAI2, UGT8, BTBD9, TMEM35A, NAPB, WT1, TBC1D16, MEX3C, RHOBTB2, GRPEL2, IFNA7, NECTIN4, NEDD4L, PDE10A, TMEM74, MPP1, MKRN3, COL25A1, HOXA6
Column: NIHMS661879-supplement-9.xlsx-2mo_Str-GeneName
Caption: gene expression changes when comparing BACHD-ΔN17 and WT mice at 2m, 7m and 11m (**Supplemental Table 1**)

Genes (1395): CEBPB, RTN4, MIB1, GNG7, LHX8, LRP4, AKAP1, SUMO2, DDR1, DAG1, SMU1, NRGN, RALY, ZDHHC13, IFT22, SNAP23, DHX35, CLEC7A, FBXO42, ASB2, TUFM, NPY, IFT52, EXOSC10, SFXN1, NSUN2, GIT1, HSP90AB1, CLN3, FOXP2, HK2, PPP1R1C, NUCB1, GBX2, GTF3C4, SSR4, TNFSF13B, SREBF2, PCDHB14, SNRPA1, DLGAP2, H4C8, DBP, ARRDC4, TMED3, ASPHD2, SLC35B3, EPHB6, ALG2, GFAP, DPM1, HINT1, PLD3, SH3BGRL3, N4BP2, IQSEC2, SHOX2, BCL11B, LRP12, PLEKHB1, KLF16, TRAM1, PRELP, GLB1, LAMP2, CERS2, GNAS, SOX18, PAFAH1B3, SELENON, KIF3C, GATB, ESRRA, PPP1CA, TMEM121B, COPS7A, NUP133, SP7, SEMA4A, EVI2B, GNB1L, IGSF3, GNS, ITPRID2, GNAO1, CDK14, NXT2, S100A6, FZD2, ARG2, VAT1, CDC45, ATN1, SDF4, RNF207, FYB1, NPM3, HSPB6, RBFOX1, ACVR1C, SLC8A3, MRPL49, RANGRF, CDC23, GSTA3, HIBADH, CACNA1H, CHL1, EED, IMMP2L, GRB14, ACOT7, UPB1, DOCK4, RGS7, RPL38, SARAF, DCX, PPM1D, ST8SIA2, PARP6, RUNDC3A, SH3RF3, HES6, USP28, DUSP16, RANBP1, CCT8, LYZ, SCAMP1, TTC4, PCOLCE2, RAMP1, FBXL15, TPST1, B2M, P2RX4, CCND3, CACNB3, GPR27, GNG11, UBA3, SYP, SOHLH1, CHCHD5, RGS2, TLNRD1, H2BC9, KCNB1, MYO5A, CSF1, PTP4A2, CTSZ, EML1, WSB2, SAP30, GRIA3, SYNRG, COX4I1, DLGAP3, SRF, SMPD1, KAZALD1, IK, HEY1, POPDC3, SMOC1, ARPC1B, PCF11, IDS, GZF1, CBX8, ITGB5, P2RY6, RNGTT, RPL10, C3, EPC1, PCDHB4, RGS9, PPP1R1B, P2RY13, RASGEF1C, NLRX1, VTI1B, TMOD2, RAB40C, NDUFC2, ME2, PPP1R1A, TIMM44, USP5, RIOK1, RNPEP, IVNS1ABP, YIF1A, LRRN3, PPP1R14A, ABLIM2, RGS1, ATF6B, ARID5B, COPS7B, CENPL, SEMA7A, CXCL16, REM2, NRARP, RNF8, TSPO, NETO1, PPM1F, NRN1, PPP2R5D, CYP51A1, SCRN1, STXBP6, COLGALT2, PPL, PRMT2, ZMPSTE24, TLE2, FCF1, TLE6, ARL2BP, TNFRSF13C, RASGRP2, DMWD, CDH4, ERLIN1, DCTD, SLAMF9, PEX11B, BTK, SOWAHB, KLHDC4, KLK6, TPM2, ACE, ADK, BMPR1B, GSDMD, MME, BRMS1, SLC16A6, DGAT2, GSK3B, AP1S1, TREM2, ADORA2A, CDKN1C, KCNH3, ITPR1, NR2F6, DNAJC12, TSPAN7, ARHGAP20, POR, SLC1A2, TLE1, SNRPB, LTK, HARS2, UBE2L3, CAMK2A, REV3L, KLF9, GPR6, DAB2IP, ACVRL1, ADNP, SYT9, CNR1, FGF1, ZCCHC3, MTMR1, SBK1, ATXN1, PROX1, TOE1, CCKBR, ADGRB3, SLC25A38, MAPKAPK2, TMEM143, HNRNPUL1, VKORC1L1, CDK8, TEF, ACTA1, STMN2, NKX2-2, BOLA2, NIN, SIRT2, SHC3, PDCD2, FAHD2A, ABCA7, ZFP30, NDN, FKBP14, DLEU7, RIN1, INSL6, STAT3, MAPKAP1, PLEKHG5, GPR12, CELA1, ADCY2, CCT7, ACY1, CYB5D2, TYRO3, RAB6B, SLC35F3, DIXDC1, FST, IGFBP6, SBSN, LAMA2, EPHX1, NTRK3, DOK3, SAV1, NKX2-3, HSD3B7, APOC1, SKAP2, LRRTM1, NR1D1, GLRX, PBX2, JPH4, GNAQ, TACR1, LY6H, CAMKK2, QPCT, RHOT2, CCL3, CAPG, RUVBL1, MYBL2, BCAP31, C1QC, KCNK2, PCYT1B, SEC61G, CDC42EP3, ATF5, MRPL48, LZTS3, PON3, FJX1, CLPTM1, AGFG2, GATAD1, HYCC1, SS18, ABCC10, SPHK2, RTN2, PIP5K1B, ATP6AP1, CLDN10, UNC93B1, NECAB1, CALN1, STK38L, TMSB4X, LZTS2, CLSPN, FLRT3, RENBP, HBEGF, LYNX1, FOXO1, ARRDC1, CD200, TJP2, KIF5C, KCNQ5, CHAT, SHF, FAAH, ACADM, SLC27A2, DUSP14, PMS2, PCDH20, LRRC1, WNT7A, XPA, TSGA10, MCHR1, BMI1, NPTX1, GRN, IGF2BP2, ANXA4, MFGE8, SOCS2, RPS6KA5, BCAN, LIN7B, ABCC12, TBC1D10C, TESC, ELP2, TAP2, ACBD6, DCLK1, RPL3L, GPR146, TRA2A, RAP1B, CDC37L1, IL17RC, SPIRE1, ITPKA, IRF9, PAFAH1B1, SMARCE1, POU3F1, TUBA1A, ENTPD2, KRR1, TTC8, USP2, UBL5, SAT2, GBA2, BMP1, CLDN23, IQGAP2, CHUK, SOCS3, LMO3, GRIA1, DROSHA, CRHBP, GPR183, GUSB, PARP1, BAG5, TLCD4, IRF8, RABGGTA, ITGA5, KCNQ2, TPM3, MRPL14, SLC9A1, NRXN3, AHI1, ENTPD5, GABRD, NGEF, EPHB1, PITPNM3, ZFHX2, SLC39A6, KCNJ4, IFITM3, STAT1, LGALS3, RGS4, EPOR, SLC24A4, SAMSN1, TBCA, SORBS1, SMARCD1, HDAC1, INHBA, CD52, SLC25A25, KCNIP3, ABCF1, PALM, TFB2M, PRKG2, SLC25A18, ATF2, THRSP, ANK3, DNAJC7, RBMS1, PHEX, MED21, PIAS3, MKNK2, KCNAB2, PDIA3, PCDHB2, P3H3, CAMK4, KATNB1, NUPR1, DIRAS2, KCNIP2, TRAPPC3, SSBP4, NECTIN3, ADRA2C, NECAB2, ECI2, HOMER1, TRIB3, DHRS1, AQP4, SEZ6, IRF3, SNTG2, SLC11A1, RASL11B, NHP2, ARRB1, INPP4A, CCR6, SORL1, BRWD1, SLC66A3, CACNG3, RYR1, SOAT1, ADSS1, DYNC2I2, ERF, CLP1, TYROBP, TRPM2, NXPH1, NPR2, DPYSL5, IFNGR2, B3GALT4, HOXC6, CYB5R1, USP12, ZYX, RAB6A, TMEM176A, EXOSC4, DRD1, SARS1, CISH, DDIT3, IRF2, NOS3, SERINC1, RPL39, RAB3A, OPRK1, EIF3A, DNAJC15, STX18, RAPGEFL1, ZCCHC8, PARVA, NT5C, ADPRH, PCSK2, MDGA2, AVPI1, SGIP1, SLC36A2, BRDT, PTHLH, TCEAL3, TDG, MYO6, NAP1L3, DHRS7, NOL4, CD63, SLC14A1, GPRIN1, EVA1A, HSPA8, GAPDH, SH3RF2, TTC19, CHODL, RREB1, FGFR3, PER3, IGFBP4, STX12, RNF103, NEURL1, MADD, TRAIP, GPR84, SH3YL1, CLCN2, CYBA, PRKAR1B, SLC8A2, SLC17A8, PBXIP1, ELMO1, ZFP37, HRH3, ADORA1, NPHP4, RXRB, NANOS1, PRDX4, TRAF4, ANGEL2, TPM4, PCNA, JPH3, NFYC, TPMT, H2BC14, DGKB, DGKH, VIM, CCL4, POLR3K, KY, ENC1, HM13, GCA, ENPP6, ACTN2, BAP1, VDAC1, PRKCQ, NR1I4, CD84, NPC2, KYAT3, MRPL24, EVI2A, MAPK9, TXNL4A, IER5L, ANXA13, PRIM2, PDS5B, MICU2, ABI2, CD9, MED30, POLR1F, WDR6, RAPGEF1, S100A11, CHMP2A, RFX2, AGAP2, CASK, GPR161, ATP2B2, GSTO1, DYRK1B, SAT1, EMCN, UBE2F, PLXND1, RSRC2, IRGM, LPL, SIRT7, CHKB, BLCAP, RPS3, CCL25, RUNDC1, FBL, MARCKS, CCM2, SEC14L3, EPHA7, SMYD3, PLEKHA5, RERG, DACH1, IDO1, UBE2G1, RASSF4, TEX261, PRRT1, RECQL5, RBM43, HSPD1, E2F6, VTI1A, CHGA, GNAI2, ACY3, FIBP, BLOC1S1, GCNT2, DGKG, PLCD4, LAPTM5, SRPK1, TCEAL1, GALNT13, GPR3, PROS1, ATP2B1, TMEM53, RBM11, ARMCX5, RMND5B, PPP3R1, ONECUT2, BAG4, DEPTOR, LRRK2, NAGK, CPNE4, OSTM1, PRIMPOL, ALK, LGALS3BP, LMTK2, BLVRB, MIF4GD, DCTN3, PHF7, TLR2, FBXO31, CDR2, ELF1, CYP27A1, MOXD1, SATB1, PDE2A, OSBP2, HDAC5, SRRT, SHH, PRIMA1, SH3BGRL, EIF2AK2, SMPD3, LYZL4, MYT1L, NUTF2, ARMCX1, HACD2, RHOJ, MAGEB3, FBXO32, PSMA3, TMOD1, ATG5, KLHL5, RASL10B, KIF1B, GLDC, ADAM22, CDH7, BCAS1, STMN1, REEP1, RAB15, ACTN4, RAB29, HTR1B, CD151, KCTD6, EIF3B, PRPF19, PGBD5, ATL2, MMAB, ACOT1, LGALS8, PPP1R9B, IRX5, MORN2, MBTPS1, SLC35F4, PSME1, MATR3, KCNAB1, RGS14, ANKS3, PAPLN, INSIG1, CORO2B, SENP5, LRIG3, MLLT1, GSPT2, M6PR, PCDHB12, ABCC8, HTRA3, CASP1, HAP1, KCNH1, GPR153, MAPK8IP1, CTF1, RXRG, FOXQ1, NFYA, MKLN1, OSMR, PPP1R9A, SCN2B, F8A1, KCNK1, MMD2, CAP1, RPRM, USP16, DDIT4L, DENND2B, ARHGAP6, TOP1MT, RASGRF1, STARD10, TCF12, PSD2, PPP1R16B, GRM8, RNF144A, EZH2, VWA5A, MMP16, FLOT1, TTLL11, KCTD10, BAIAP2, KMT5C, ENSA, MMP2, TLCD1, HNRNPH2, SMYD4, XRCC6, TXNRD1, CPNE5, SLC25A19, CTXN1, NET1, SPP1, DMTF1, PRR7, TNFRSF25, CXXC1, RRAGD, FKBP2, KDM4B, ACAT2, SOX12, ARAF, CTSE, KCNK13, FIP1L1, COX18, NFE2L3, SLC6A6, ASS1, SCN4B, CYB5R3, RNF166, TAMALIN, ARHGAP32, VAMP7, SYNDIG1L, RPL23, HCFC1R1, GNB2, REPIN1, RBMX, IGSF9, LGTN, HRH2, IKZF5, PLXDC1, MTX1, WNK4, LMO2, NOD1, CDC5L, GAMT, CHGB, NR2F1, PCSK9, HEXB, PARS2, EEF1B2, XKRX, FAF1, BRINP1, COTL1, XRCC2, MATN4, ELL, SORT1, KDM3A, H3-3B, DPP9, INSM1, MAGED2, SERPINE2, UGT8, MYD88, CD14, CCS, DLX2, PLCH2, PAOX, BNIP2, TTC3, SGTB, FUBP3, NAV1, ASIC1, RFNG, ATP5MC1, BDH2, SLMAP, MLST8, NFX1, TRIM3, SLITRK6, DAB1, PON2, RTL5, PITPNM2, NIT2, HES5, GMPR, SEC61B, GP1BB, EN2, TRPC3, B3GNT6, SCMH1, INPP5A, IGBP1, SSTR5, NPY5R, RHOBTB2, GRIK5, COL16A1, CELF1, HSD17B8, SPRED2, PGLS, EPM2AIP1, HPS6, MBP, RDH12, GPR83, PARD6A, ZDHHC12, LHFPL2, KRT10, PDE7B, TAGAP, MMRN2, CLOCK, FOXP1, CCAR1, MYO18A, DONSON, TNFRSF4, ADSL, RAP1GAP, GPM6A, SNTB2, ECEL1, MXRA8, PPARGC1B, ARID3B, ZFAND6, GPX6, PTPRE, MARK2, ATP6V1C1, RSPO3, CX3CL1, PEX14, NSMF, PELI2, TMPRSS9, KCND2, RIN2, RDM1, BUD23, SLC5A6, MORF4L1, SMARCA1, LY86, DACT2, PLK2, ECHDC2, KCNQ3, SYN1, DLK2, RFC5, GPRASP1, GRM1, CUEDC2, MGLL, SRM, MED1, SMAD3, PCDH17, ADGRB2, ADGRB1, MCL1, ST3GAL5, AKAP9, ACTR10, OTOF, SORCS3, DBI, TMSB10, CD4, MTOR, CD47, PWWP2B, HECW2, BAALC, PDCD5, CTSK, DEF8, POU3F3, SYAP1, TENM4, TRUB2, LPXN, SYT6, UBXN6, ENTPD6, STIP1, BEX2, MYRIP, OPRD1, GPS1, SLC4A2, PCDH10, H2AC21, GDI1, UBLCP1, DMKN, IMPA2, FGFR1OP2, PCDHB8, TRMT10A, FBF1, GET1, SCUBE3, ITGA9, ITGA3, DGKZ, PPP1R16A, SH3GLB1, SEC14L1, CLN5, GPR158, AIP, INSIG2, EBNA1BP2, CYGB, LRRC20, MPP3, TTL, CSF1R, INPP4B, TRAF6, DLGAP4, CDH13, NUMBL, DRD2, UBAP2, RCAN3, ARL3, TATDN2, ZDHHC17, SLC44A1, STX8, PIK3R2, PLCG2, ALG3, TEX9, PRPF3, TLK1, RHBDF1, PRKCB, TCEAL9, FIBCD1, AGAP3, JMJD6, RAD9B, CYP2S1, LINGO1, SRP9, EMP1, SIRT5, COPG1, MNS1, HPGD, GZMM, S100A13, SCN8A, OPRL1, TAX1BP3, MAGED1, PDLIM7, PRSS8, CTSS, TDRD7, MECP2, GAS7, ADAMTS4, PTBP1, RELN, WDR33, MAP3K14, IFIT2, PLPP2, LOXL1, PCDHB3, CACNA2D3, CAMKK1, NAT1, ANXA2, OLIG1, IL4I1, RPS6KL1, NMT1, PORCN, PLPBP, SIVA1, SYT12, NDE1, PDE4D, LYAR, VDR, SIPA1L1, ARMC9, PDPK1, AP2A2, MRO, YAF2, FNTA, NAPA, WT1, AP3B1, RBBP7, CPLX2, TSC22D1, KCNMB4, MAN1C1, DGUOK, MZF1, GFUS, ITSN1, BCS1L, ETFDH, SLC12A5, CTSH, SLC18A3, ACBD4, VKORC1, ANKRD35, WIPF1, SBNO1, ANXA5, PTPRR, ACSL5, TCERG1, MAS1, HMGN5, WNT8B, HSPA2, RPL13A, FLOT2, ZSWIM5, FYCO1, SHISA2, KHK, CDH8, EMILIN2, AKT3, CSNK1G2, PLXNA2, PTPN11, MSMO1, YME1L1, PRPF8, ENPP1, CIART, CHST1, NAA15, ADCK1, ASIC4, DHX36, TIAM2, AHSA1, ABCC5, CLIC4, RDH14, COX7A2, MSRB2, GRIPAP1, GTPBP3, HEBP1, SV2A, EFHD1, CEP97, LY6E, THBS2, TRIT1, UBE2Q1, MPDZ, COBL, ARMC8, LAMB3, INSL5, MRE11, SH3GLB2, RPEL1, TMEM9B, LRRC3, MYO1F, PTPN5, FBLIM1, BBC3, PMM2, RYR3, C1QA, ARHGEF2, GHR, SRI, PJA2, ODF4, ATPAF2, MORF4L2, MAN2B1, MDH1B, CGGBP1, FAH, ACVR2B, RPS6KA4, MGAT4B, OVGP1, VPS37D, RBMS2, PER1, CDC20, SMYD5, SOX21, PRPF40A, LGI2, CACNB2, KCNT1, CAMK2B, PDE10A, RAB36, DSTN, HDAC2, TPBG, EML5, GPR139, LGALS1, CD82, SMARCD3, TMEM43, MED7, TCP1, GOSR1, PRKCZ, EXTL1, PCBD2, SYNE1, GDF10, RBX1, UBAP2L, BRSK1, GKAP1, TMEM98, MAN2B2, BSCL2, ETFRF1, ERCC3, SORCS2, ABHD14B, RPL22, CRKL, LARS2, TARDBP, TMUB1, ADGRG5, NHERF1, CSNK1D, PRKD3, PRKCH, S100B, PPP4R1, VEZF1, TUBB2B, INHBB, ZBTB17, SMG5, GIPC2, CAPN10, ABCB9, SEPHS1, TIAM1, RAB13, CH25H, CNIH1, SFMBT2, ZFPM1, CNTNAP2, CORO1A, NPAS2, PDE4DIP, MAPK1, PDP1, RARB, SHC1, ADAM23, TTYH1, NKX6-1, SEMA6B, PMEPA1, TUBA4B, ING2, C4B, SGK3, APOBEC1, SLC25A37, RGL2, CST7, TCEAL6, GNB5, ZHX1, CACNG4, MAP3K12, ABHD11, TRIM72, PLVAP, SHANK3, ZDHHC4, ADORA2B, SYTL2, FN3K, PAN2, ADD3, TIMP1, PNMA3, MAPK4, TTYH3, CYP46A1, RGS12, OTUD7B, P4HA1, KLHL6, ANLN, PSMB10, UMPS, PHACTR4, GRIN1, FCGR2B, HPCA, TBXAS1, CAPN5, GAP43, TSPAN6, IRF5, CPNE2, FBXW5, EBPL, PDE1B, ANO2, ACLY, ITGB4, TRIP12, TGFB1I1, GDNF, TERF2, SGPL1, KDM4C, IFT27, FRAT2, PRRT3, LIN54
Column: NIHMS661879-supplement-9.xlsx-7mo_Str-GeneName
Caption: gene expression changes when comparing BACHD-ΔN17 and WT mice at 2m, 7m and 11m (**Supplemental Table 1**)

Genes (1832): PTPN5, IGSF9, SRSF6, RUNDC3A, ATE1, KL, TMC6, INSIG1, IFNGR2, DUSP1, FEM1B, SLC6A17, ASF1A, ANAPC7, AGPAT1, AQP4, TDG, ACVR1, RDH14, RAB18, PPP2R5D, NEGR1, CNR1, TUBA4B, FNDC3B, TIAM2, ACADM, HACL2, ARHGAP20, CSF3R, KAT5, MOB3A, MAPKAP1, TNFRSF25, ITSN2, SLC1A2, FLRT1, SRM, XDH, GPR146, LYNX1, DENND2B, SKIL, SCAMP2, FOXP1, LMO2, CDKN1A, RFC4, ST6GALNAC5, COL16A1, FAS, BBS2, DGKG, H4C9, NRN1, ST8SIA3, BPNT1, CP, SLC30A1, MAPDA, PLK2, ING3, GPRASP1, IVNS1ABP, ACAT2, CASP1, TESC, MICU2, RHOT2, CUTC, PRKG2, CCND2, PCSK2, HMGN5, DUSP7, CD14, ARRB1, PDE10A, DLEU7, NHERF1, JMJD6, IGFBP4, RNF103, DNAJC12, SYP, TMEM86B, TMED8, PPP1R1A, TOPORS, PSIP1, BOLA2, IFT27, GPR27, ETV5, AKAP9, FAF1, WLS, ALG5, PPP3CA, GIT2, TUBGCP2, SLAMF9, PPM1E, GOT1, SLC24A4, NMT1, ATP1A1, MYO18A, EN2, STMN2, PTK7, SH3YL1, PDE1B, TMPRSS6, CTPS2, CH25H, PITPNC1, ADSS1, CCDC110, PBX1, RNF144A, TDRD7, NANOS2, APOD, ULK1, LRP12, AIFM1, GANC, RBM12, CAPN5, PTPN21, BARX1, GDPD3, CAMK1D, PRDX4, MRPS25, RBBP5, SHH, IRF9, CAPG, GAMT, AP2S1, ZEB1, FBXO3, ARL3, AGFG2, CIC, MGLL, RUNDC1, MTPN, HBS1L, CLPTM1, CELA1, RTN1, LZTS2, TMPRSS9, TRIM41, NDE1, NHLRC2, LGI2, HEMK2, CACNG2, CDH23, TSPAN6, LEO1, PIGH, RPL22, PDXK, KCNAB1, ZSWIM5, SP7, KLHDC4, SORCS3, MDGA2, HFE, E2F6, RPL21, TXNL4A, SURF1, WT1, RAB5A, CX3CL1, ADNP, DCTN2, PRKCQ, NICN1, PSAT1, CDH8, RABGGTB, LAT2, UNC45B, CAMK2D, HMGCS2, ARHGEF1, KLF6, GPLD1, PDE4DIP, KDM4A, FBXL2, KCNJ4, SNAI3, CBX5, TMEM143, SMAD3, PLEK, PLD3, NUDT12, VDR, LMO3, GIGYF2, SERPINI1, KDM3A, PPL, NAXE, MFN1, VDAC1, ADCY2, PIWIL2, RPL18, PEX11A, CCS, GALNT9, PHACTR4, ADAM22, SSR4, TIPE3, KCNV1, CLN3, PROX1, SLC25A25, POLD2, BCL2L11, ANO2, UCHL3, ITPR1, HSPB6, DUSP18, SERPING1, HOOK2, GSK3B, SLA, USP24, CAMK2A, ETNPPL, PDS5B, PNKP, STARD7, CYP2S1, KCNK13, KHK, TXNRD2, CATSPER2, TPM2, USP12, SLC27A2, SMARCD1, P2RY13, PLCL2, LINGO1, MAGED2, GNB1L, CLSTN3, AATF, OPRL1, SUMF2, TNFSF13B, PRIMPOL, GFAP, GEMIN7, BLCAP, CST7, PRIMA1, FAHD2A, SELENON, HOMER1, RGS14, CHKB, PLVAP, EFHC2, RPS6KA4, SSBP3, RAPGEF3, TAMALIN, OSGEP, GRM8, TRIM9, MMRN2, C2, SLC4A2, ZFP90, DDX49, CXCL12, SLC39A6, CRKL, NCAN, CABP7, ASL, METRN, ARFGAP3, BRDT, KCNH3, DYNC2I1, GPM6B, GJA9, PDE7B, CD84, EHD4, NIPSNAP1, SREBF2, FBL, FBXW7, GKAP1, CRK, CAMK2B, PJA2, COCH, CIAPIN1, USP19, TOE1, PNPLA1, CDKN1C, OLIG1, MGST3, MGST1, DPH3, ABCA2, PLXND1, SNAP23, CPT2, BLOC1S4, SEMA7A, HES5, PLIN3, WWC1, TGFA, ZFPM1, SCMH1, THTPA, FLOT2, BAIAP2, ADAM23, RYR1, MSN, RANGAP1, WWP1, TLNRD1, TIPIN, SCRN2, GFUS, RAB23, SLC7A8, ITGA3, FKBP14, SMPD1, BMP7, BCKDK, MC3R, CCNG1, DGKZ, MAPK4, ALDH3A2, CSTF3, ATP5MC1, NAPA, RENBP, CD151, GSTA3, SSBP4, IL10RA, H4C12, COX8A, HRH3, NIT2, LRRC3B, STAT1, RIN1, CUL5, TXNIP, CSPG5, COLGALT2, CLEC7A, TMEM43, GTF2IRD1, ACER3, LGALS1, HDGFL2, PBX4, RASSF4, KAZALD1, GPT2, KBTBD7, TGFB1I1, FEZ2, SRP9, SCUBE3, OAZ1, SELENOP, PLD1, FOXQ1, S100A4, SIPA1L1, SEC61A2, NPAS2, ACOX3, KLHL5, DIDO1, CIB1, SPRED1, TEX9, CD2BP2, RGS7, KCNS2, ARHGAP6, VWF, COPG1, ELMO1, SLC25A38, PPP1R9B, TRIB3, FSCN1, SOHLH1, ADCK1, INHBA, CXADR, PITPNM3, GRHPR, CMTM3, TACC1, RASSF5, PHF7, DMKN, SLC1A1, MAPK9, FGFR2, BTRC, AVPI1, CGGBP1, PTPRK, PCDH10, OSTF1, DIRAS2, PORCN, DPP6, PNPLA2, CD99L2, SNTG2, PRRT3, ANKRD54, DAB2IP, VTI1B, TMUB1, SNX6, LIN7B, DEF8, CADM3, CPLX2, LINGO2, RIC3, SEC14L3, GALNT1, PCYT1B, PKIG, HAP1, QPCT, WSB2, KLF16, ARHGAP5, PRKCA, NUDT6, IGSF3, NTRK3, MSMO1, NUMBL, CRYAB, RTN2, GPS1, KRR1, DYNC2I2, BCAN, GNG7, ZDHHC14, LRRTM3, RIPK1, SFT2D2, H4C8, GNG3, RTN4, TRAM1, NEDD4L, CPNE8, SLC17A8, GPR158, MAN2B1, WDR6, FRAS1, TMEM9, NUP93, ARFRP1, PDK4, LHFPL2, DHCR24, ETFA, NLRX1, CDH19, LRRC7, BBC3, ODF4, MTSS1, RHOBTB2, CDKL2, SLC25A1, CDH13, RARS2, BCL10, UBE2G1, PBXIP1, NIPBL, ZCWPW1, ACBD3, CPSF6, AIP, RHOJ, ADIPOR2, MPV17L, RYR3, FOXO1, MZF1, ASB13, MOXD1, ATP6V1C2, FAH, SSTR5, IDO1, HDAC5, FURIN, AGTRAP, ACD, IFT22, PKIA, MMP15, PFDN5, KCNRG, ITGB5, SLC35F3, FBXO32, SH3BGRL3, SNRPN, ZFP64, TRIOBP, LGALS8, FBF1, CLP1, PTPRT, KCNIP3, PNCK, AFMID, SYNE1, PARVA, PARS2, L3MBTL3, REEP6, KY, ATIC, SLC40A1, PDLIM4, CDK20, HDAC1, ANXA6, EGFL7, BCAP31, SIRT7, BLVRB, NSUN2, MCHR1, MAPK8IP2, RIMS2, IRF2, AARD, HYCC1, PEX11B, OSBP2, CDK16, MANBA, GHR, NAV1, TACR2, GABRG1, LAMP1, IDH3A, IRF6, CCAR1, DCTD, NAPB, RFX4, CD63, MORF4L2, CACNB3, TRIM3, PBX2, NPY, PCSK9, TREM2, NR1H2, DBP, SLC8A2, MED22, DLX2, GALNT13, CERS2, EXOC6, SOWAHB, PPP1CA, LSM4, OPRD1, PON2, MED19, SYT12, S100A6, EIF2AK2, JPH4, VKORC1, TLE1, DISP2, APPBP2, SLC9A1, PCDHGA7, PDCD2, GLG1, NET1, DNM1, SLC5A5, MERTK, TLCD1, UBE2Q1, COTL1, RDM1, IGF2BP2, DLGAP3, KIN, PTPRO, LRIG3, GRK2, PCOLCE2, DOC2B, SLC38A5, SLITRK2, PLPP1, SLC11A1, PDCL, FBXW5, ZHX1, GJB6, RARRES2, IGFBP6, ADRA2C, MCM7, LRRN1, PHEX, SMPD3, NUTF2, CD52, TSPO, EGR1, ADGRB1, SAT1, USP28, LYPLA1, UBTF, TUBB2B, B2M, GLIPR2, SKAP2, PLPP6, USP47, SPRED2, CHST8, TUFT1, CAPN2, P2RY6, DHX32, SREBF1, CNTNAP1, CACNG5, GLRX, GDI1, HAPLN4, RUFY1, SULT1A1, FIBCD1, CHUK, MXD4, PLCG2, SAP30, CRIP2, LTK, DTNB, HBEGF, CDH22, ALK, CD47, APOC1, BANF1, PAPLN, RPL36AL, RBM28, KLHDC2, CAP1, CAD, PROS1, JPH3, LIMS2, LRRC3, YAF2, RHOU, RNASET2, ATP6V0E1, RREB1, ACACA, DGKB, ALG8, RAB15, EIF2B4, SOX12, RAPSN, BAG5, EPHB6, HS6ST3, ECH1, RPS5, GNAO1, KDELR2, LZTS3, CENPL, HPCAL4, HPCA, RPL39, RIN2, OTOF, DUSP14, TCF7, PLXDC1, HSP90AB1, TRH, IER5L, CACNA1H, POU3F4, TMEM176A, RPEL1, RARB, NEU2, SPOCK3, UPB1, ANXA2, LGALS4, INPP4A, NETO1, WFS1, TOP1MT, PNMA3, STRN4, TENM4, ARHGDIB, UCK2, NRM, ACTR5, SORBS1, ASPHD2, RPS15A, WIF1, SLC35C1, ATP2B1, FADS3, OSTM1, ANKRD35, CHST1, NRARP, TCIRG1, MECP2, PRR7, ERCC5, ARHGEF19, POLL, RERG, CAMKK1, PLXNA2, RABL2A, ALG3, IQGAP2, ACY1, TM9SF4, SLC12A2, INPP5A, FBXO38, PLEKHG5, RNF19A, SMARCD3, PPP3CB, TOB1, ME2, ORC6, NR2F6, GPR12, SEC14L1, SDF4, ECEL1, LBR, C4B, CAMK1G, ELL, GIPC2, ADGRG5, PSMB10, ANKRD40, RAB3D, HK2, CIT, SHOX2, SNRPB, S100A1, TCEAL9, ITGA5, OPN1MW, SARAF, NKX2-3, ZCCHC9, DUSP8, NAA16, CLU, RRM2B, XPA, ECE1, OPRK1, CAMKK2, COQ8B, CHRM3, FLOT1, GMPR, IK, BCS1L, ELP2, TTLL11, ADORA1, RSPH1, CTF1, FAAH, ACVR2B, LEPROTL1, ARHGAP32, CHGB, TLR7, AKAP12, TRAIP, TAGAP, ZDHHC12, DOK3, ADH5, SNX4, DLGAP2, SS18L1, ACSL5, TRAF6, CPNE5, EPHA7, KCNE2, EFEMP2, EML5, PRPF40B, USP18, ABCA3, NR1D1, YKT6, LAMB3, CBR3, PSME1, KIF1B, RAB24, UGT8, FCGR2B, CEMIP2, SPR, TSC22D1, SYTL2, GDNF, OSMR, ITGB4, RAPGEFL1, PSMB7, FBXO44, TMOD3, DROSHA, TIMP2, SLC2A6, MVP, GNG4, LCN2, ZDHHC13, PKNOX2, FOXP2, THBS2, THSD4, RFFL, TLE4, C1QC, P2RY14, MYD88, OSBPL8, AKAP1, ZBTB33, ABCB9, SRF, DPYSL5, IPO4, SORCS2, TMEM53, SLC6A6, COBL, IMPDH1, GNPAT, NPHP4, SLC9A8, CALY, PLPBP, HERPUD1, DCTN4, ACTN2, COL6A2, SHISA2, SGTB, SEPHS1, CACNA2D3, UBAP2, DDC, RTN4RL1, ROCK1, AIF1, LMCD1, PGD, CDC37L1, ENC1, ABCC10, C1QA, PPIC, RGS2, RASGEF1C, ZFP30, SGSM2, UMPS, ANKRD6, PSMD11, MTA3, SCN2B, VWA5A, HSD17B11, HIBADH, MTBP, STARD4, FOXO6, HACD2, YWHAZ, GFOD1, RBMX, GPR6, RBM43, BCAR1, CORO2B, FBXL5, RPA1, PLEKHF1, NPTX2, AGAP2, CIB2, ZRANB3, HOXA7, TRA2A, INSL5, PDZRN3, KCNQ2, DYRK1B, RPL30, KIF1A, PRKCB, PSMD7, PRELP, GNA12, TPO, PIK3R1, CHIA, KCNQ3, SESN3, CCDC3, TCERG1, MAP3K12, TGFBR2, COMMD1, ICAM5, FNTA, NCKIPSD, DUSP6, BEX2, ITPRID2, IQGAP1, ARSA, ABHD14B, FIS1, DCPS, UHMK1, ITPKA, PARP14, ZCCHC8, JUNB, UBE2A, CKLF, ITGA9, ITPKC, REEP1, LGTN, SYAP1, BOK, LMO4, SGK3, SLC2A13, APOBEC1, ACTA1, GNAS, MAPK1, CCM2, GUCY1A1, IFITM3, POMT2, IER3IP1, DAZL, GATB, NRIP1, RASGRP2, RPRML, HPS6, RASGRF1, COL27A1, CIRBP, SOCS5, NUP133, GDE1, SGPL1, ATP2A2, PRMT3, RASGEF1B, CDH7, NR1I4, SCRG1, TTYH3, GRM1, SLC29A1, ANGPTL4, MED30, UBAP2L, OGT, CDC45, RPL13A, CD4, TRAF4, ADGRB2, ARHGAP17, ZNF276, TMEM237, SNX16, FKBP4, RNPEP, USP38, MOBP, MTX1, ARHGAP10, ADAT1, ABI2, NUCB1, SGIP1, DNAJC4, ABLIM2, ADAMTS2, SENP3, CALN1, TCF12, BDH2, PPARGC1B, LRRK2, RFT1, GPR139, AKAP6, MAPT, CLDN23, TTC19, CNKSR2, SRSF10, CACNB1, ARMCX5, MRE11, GRIN1, LYZL4, IL13RA1, FLII, SH3GL2, MAS1, NFKBIA, SH3RF3, ARL2, CAVIN2, DDIT4, BACH1, RELA, ILK, AHI1, LRRTM2, GM2A, STAT3, STX18, GNA13, SNCA, PPM1M, UAP1L1, CUX1, UCHL1, NHP2, PCDHB3, CD93, CDC20, ACOT7, FLRT3, GDF10, DDX52, NECAB1, SOCS2, ACBD4, BAALC, PIK3R2, CD9, CCL3, CDHR1, TTL, EP300, TMEM132A, KCNN1, RCAN3, MAPK8IP1, FA2H, CLEC11A, OVGP1, PCGF6, EZH2, MAP3K6, FHIT, AARS1, YIF1A, TTC3, GRWD1, CD109, HMGN3, BRPF1, TNFRSF13C, EMCN, GPX6, VCP, PDE4D, CEBPB, LYZ, DUSP19, PCSK7, PRPF38A, KCNK1, VPS28, GUSB, RBMS1, TSGA10, GLB1, MRPS22, CNN3, F12, HES6, SLC2A1, ZYX, DNMT1, GPR26, AP3B1, ENTPD5, MCF2L, TYROBP, ARC, EMC3, NFYC, RGS9, ZFHX2, ADK, ST8SIA2, ETV4, HTR1B, ELF2, GPX3, DYNC1I1, ACLY, KMT5C, POLR1A, MCL1, MED12, RASL10B, ANK3, KCNK2, RPS6, INSL6, KCTD6, ADORA2A, STK36, TPBG, STIP1, EBPL, P3H3, PIK3C2A, N4BP2, PHF2, OTUD7B, PRKAR1B, NEK9, SFXN3, PPP1R3F, LRRTM1, RGS12, FUT8, TCEAL3, CCL25, MXRA8, RFTN2, LAMA2, TNC, RAB8B, HEY1, KIF4A, ASPH, PER1, NRGN, IFIT2, LASP1, POLB, KRT10, SCN4B, ADAT2, SRPRB, DHX35, KCNQ5, PDLIM7, RNF166, MAGED1, PLOD3, DOCK4, TEK, DNAJC6, LHX8, C3, GNB4, MRPS31, PIP4K2C, GNB2, HSD17B8, ZMAT3, FBXO16, UBXN6, MARK2, PPP1R1B, TWIST1, FKBP11, RHOBTB3, NFYA, PSMB5, DHPS, HEATR3, ENSA, RRBP1, PITPNM1, TDRKH, PMM2, TRAPPC12, SH3BP2, ARPC1B, PDHB, SYT9, VIM, SEC23B, GNB5, SDC2, SEZ6, DDIT3, EIF3F, COG6, SYT6, COLGALT1, UBLCP1, NEK3, GPR162, BNIP2, RABGAP1, MYO5A, DGKA, ADCY6, CUX2, PRMT2, RRAGD, PCDH20, ACVR1C, PAN2, RGS1, ITPK1, LONRF1, TPM3, DDB2, DEGS1, TMEM38B, APLP2, GRIA1, TLR2, SYNGR1, VKORC1L1, PTDSS1, ERGIC3, ANP32A, SHC1, CDR2, DHRS1, VEZF1, RMND5B, MTHFSD, ADM, CHGA, HEBP1, MPP3, CACNG3, MSH6, MBP, EPHB1, IRX5, CASP2, ZNRF1, KCNIP2, SYN1, VPS37D, ARID5B, NPTX1, VSNL1, IMMP2L, SLMAP, PAFAH1B3, MKLN1, PPM1F, MAX, THAP12, MDH1B, TBCB, PTGDS, PRPF8, PITPNM2, SERTAD4, CX3CR1, RPA2, BMI1, BTF3, TRIM26, KPTN, RAB21, ACIN1, KLHL6, TPST1, ADAMTSL5, MYO1B, CACNB2, IL17RC, RCL1, ECHDC2, F8A1, MDK, TAX1BP3, RAB29, POLR3K, PELI2, ARMC9, RAB40B, NPM3, ADORA2B, PALS1, P4HA1, NPAS4, DACH1, GPRIN1, SARS1, LGALS3BP, NIPA1, FST, SLC35B3, SLC5A7, PARP6, CEP41, PRIM2, CPNE2, HUS1, PCDHAC2, S100A3, ANXA5, B3GNT6, ARL11, HSD3B7, CLIC4, SLC35A5, KCTD4, TAF12, UNC13B, AFF1, WNT7A, SH3RF2, RNF135, CEP97, CD82, FKBP9, SCRN1, TMEM183A, MLLT1, APOC4, PPIL3, IFIT3, SNX24, LOXL1, SBSN, CAPN10, GRM7, MMD, MEF2C, CAMK4, ANLN, NUP210, ACOT11, RPRM, ANXA4, RAB36, NEURL1, PLEC, SYNRG, CCR5, PTHLH, HOXC6, MMP17, SHF, XRCC2, TJP2, COQ10B, FEN1, MPDZ, ACY3, LRRC8A, ETFRF1, NANOS1, CIART, DGAT2, MCTS1, CSF1, LARS2, MAPK14, DLK2, UGP2, POU3F1, TLCD5, STAG2, MAPKAPK2, NBL1, IMPDH2, UGT1A10, PLTP, LMNA, ARG2, ROM1, KIFC2, LMTK2, HP1BP3, OXNAD1, GAS7, YPEL2, MRPL10, TMOD1, LAMP2, ATXN1, CTSE, DTNBP1, ISYNA1, NPY2R, GRIPAP1, MYO1F, MLLT3, RUFY3, RPL23, ZFP37, USP54, CACNG4, CRYM, PCCB, PSMC4, PBX3, EZR, DRD1, LRRC20, SLC38A2, SESN1, HTR6, CHODL, ATL2, TRUB2, TLE2, RELN, GTF3C4, SLC22A7, CACNG1, PLCD4, MGAT4B, ARL2BP, FIBP, NXPH2, GLO1, RGS4, SMYD4, PURB, MCM4, RUSC2, WNT8B, GPHN, ARAF, RAMP1, GRN, ZFX, NKD2, TMCO5A, OAT, TMEM25, QRSL1, PDP1, LANCL2, AHSA1, DUSP16, B3GAT1, GALK1, FKBP8, TRIM32, PPP3R1, SBK1, SLITRK6, PCDH17, SERPINE2, PCBP1, MNAT1, PXMP4, CLSPN, ASB2, RPL38, DGUOK, CTSH, ATG10, MAD2L1, METAP2, POLD1, NEDD1, PALM, GPR83, CMTM5, LCP1, ACOT1, KLK6, FRAT2, ZBTB8A, SHANK3, PRKCH, MME, ARF3, CCL4, PDE4A, SS18, ST3GAL5, CHST11, EPYC, LPL, CCR6, TMIE, TIAM1, GALNT10, CEP120, ZC3H6, REM2, SLC30A5, ELMO2, CARTPT, CBX8, AP1S1, MAN2A1, EMILIN2, MTRR, MRAS, VAMP8, ATF5, GNAI2, S100A13, SLCO1C1, PDE2A, SEMA6B, NFE2L3, DCUN1D2, RFC5, BABAM2, PRKD3, YPEL1, KIRREL3, FJX1, APEH, PHF6, SPMAP2, EPOR, PGBD5, SIRT3, HIRA, GPR34, DHCR7, ANGPT1, MIX23, KIF22, ARHGEF2, MASP2, HOXB5, ARHGEF6, TSC22D3, CTSK, KCND2, GADD45G, TMEM121B, AGAP3, NECAB2, IRF3, GLS2, HSPA8, RRM1, GBX2, RAB32, ID4, MYT1L, GSS, RASL11B, LIG1, GPR153, APOE, PPP2R2D, PPP6C, TYRO3, PDYN, GSPT2, GTF2IRD2, GABRD, TBC1D10C, PLXNB3, CWF19L2, TRPC3, RNF167, ING2, BCL9L, ODC1, CYP27A1, CMPK1, STX12, NUP43, NSMF, DBT, SSR3, NOD1, LGALS3, ITGB1BP1, PHC1, KCNB1, EGR2, SRPK1, PPP1R9A, SSBP1, GRK5, ASIC1, EVC2, GNA15, DCLK1, SPHK2, ABCA7, NGEF, BAG3, ABCC12, FBLIM1, RBMS2, ACADVL, RPS6KL1, SRFBP1, CITED4, COPS2, HBP1, BMP4, VAT1, USP2, SMYD5, GCNT2, RPS24, RCAN2, ATP6AP1, SCP2, ARRDC2, SFMBT2, ERF, PWWP2B, CYBA, TMEM9B, FGF1, TACR1, ABCC8, SLC14A1, PTP4A3, TAF5, PAOX, MSRB1, SYNDIG1L, PALLD, SLC16A6, PSME2, SAMSN1, STX8, NDUFC2, CAMK2N1, SLC35D3, NNAT, ZMPSTE24, DEPTOR, LARGE1, MINK1, PLCH2, MIF4GD, GZMM, PTMS, NAGK, IQSEC2, CDH4, ESRRA, SLC25A18, RAP1GAP, RXRG, GP1BB, P2RY12, SORT1, CTXN1, DRD2, GRIA3, CHAT, FADS1, ITSN1, RPL3L, GRIK5, PRKRA, MFGE8, EML1, XKRX, PRDX1, MRPL54, TNFRSF4, CDC23, MSRB2, TEF, ASAH1, BSCL2, EGR4, SRI, ARHGEF18, CYP46A1, CDK14, ASS1, TIMP1, ATP2B2, KCNH1, LENG1, CORO1A, CDC42EP3, CRTAC1, USP53, GPNMB, EXTL1, KCTD10, TTYH1, BCL11B, KDM4B, ARHGAP4, SHD, ACVRL1, SAV1, CYTH3, LAMC2, SLC18A3, RBFOX1, IER3, SLC66A3, CBFB, PSMA5, SCARB2, DNAJC3, PCDHB8, KLHL13, CCT3, RASGRP1, RFX2, SDF2, SHISA5, ZW10, ZBTB17, ELF1, UQCRFS1, MNS1, ERCC3, HSPA2, ETS2, SMOC1, GPR65, PDPK1, NKX6-1, ZC3HC1, MBTPS1, LSM14B, PPP1R16B, BLOC1S5, CACNB4, ELOA, SAT2, SLC35E3, SH3GLB2, PRKCZ, NEU1, BRINP1
Column: NIHMS661879-supplement-9.xlsx-11mo_Str-GeneName
Caption: gene expression changes when comparing BACHD-ΔN17 and WT mice at 2m, 7m and 11m (**Supplemental Table 1**)

Paper: PMC4386927 (part 1 of 2)
